Paper: PMC8306687
Gene lists read by software from the paper's tables and supplementary files (Rummagene). Names were converted to human gene symbols, whatever the organism studied; row order is not kept.

Column: diagnostics-11-01164.nxml--NGS_GENE_PANEL
Caption: A next-generation sequencing (NGS) analysis, including 42 genes associated with non-autoimmune diabetes, was performed (**Table 1**)  Panel of genes associated with monogenic diabetes, analysed in the probandSLC16A1SLC19A2SLC9B1TRMT10AWFS1ZFP57
Genes (5): AKT2, APPL1, ASB14, BLK, C12orf43

Column: diagnostics-11-01164.nxml--Unnamed_1
Genes (5): CISD2, EIF2AK3, FOXP3, GATA4, GATA6

Column: diagnostics-11-01164.nxml--Unnamed_2
Genes (5): GLIS3, GLUD1, HADH, HNF1A, HNF1B

Column: diagnostics-11-01164.nxml--Unnamed_3
Genes (5): IER3IP1, INS, INS-IGF2, INSR, KCNJ11

Column: diagnostics-11-01164.nxml--Unnamed_4
Genes (5): LMNA, MAFA, NEUROD1, NEUROG3, PAX4

Column: diagnostics-11-01164.nxml--Unnamed_5
Genes (5): PLIN1, POLD1, PPARG, PTF1A, RFX6

Column: diagnostics-11-01164.nxml--Unnamed_6
Genes (5): SLC19A2, SLC9B1, TRMT10A, WFS1, ZFP57
